Gene lists read by software from the paper's tables and supplementary files (Rummagene). Names were converted to human gene symbols, whatever the organism studied; row order is not kept.

Genes (10): CD14, F3, ITGB3, KDR, MCAM, PECAM1, PTPRC, SELE, SELL, SELP
Column: pone.0172558.s001.docx-0-mAb
Caption: Annexin V (AV) with two specific monoclonal antibodies (mAb, Tables A and B in **S1 Appendix**)  Table A. Cell surface molecules for circulating microparticle identification and characterization. mAb indicates monoclonal antibody; PS, phosphatidylserine; LPS, lipopolysaccharide; APC, allophycocyanin; FITC, fluorescein isothiocyanate and PE, phycoerythrin. Table B. Antibody panel for circulating microparticle identification and characterization. Circulating microparticles were characterized with biomarkers of cell origin and biomarkers of cell activation as shown in S1 Table. mAb indicates monoclonal antibody; FITC, fluorescein isothiocyanate and PE, phycoerythrin. Table C. Clinical characteristics in the acute phase of the event from the patients studied according to the type of myocardial infarction (n = 200). P from the comparison between STEMI and STEMI patients (t-test for unpaired samples for quantitative variables and Chi-squared test for qualitative variables). STEMI denotes ST-elevation myocardial infarction; PCI, percutaneous coronary intervention with stent implantation; HF, heart failure; VT/VFIB, ventricular arrhythmias/ventricular fibrillation; ICD, Implantable Cardioverter-Defibrillator; and LAD, left anterior descending. Fig A. Gate limits for microparticle analysis with the Megamix-Plus FSC beads for cytometer settings in microparticle analysis. A) According to Megamix-Plus FSC beads signal, the lower limit of quantification is >0.1μm, as beads of 0.1μm were negative for FITC signal (FL1 channel, positive fluorescence signal threshold established at the third logarithm of fluorescence intensity). B) Gate limits in the FSC/SSC plot for microparticle quantification were set according to gated beads signal. Fig B. Upper gate limits for microparticle analysis. A) Platelet region (P2) according to CD61 positive (+) events from platelet rich plasma (PRP) acquired 2 minutes with the settings for microparticle (MP) analyses, and MP region (P1) according to Megamix-Plus FSC beads signal (Fig A(b) in S1 Appendix) excluding platelet gate (P2). Certain degree of overlapping between platelet MPs and platelets is expected because small platelets size is similar to that of the largest platelet MPs (4). B) CD61 (platelet biomarker) staining from total events (P1 -MP gate- and P2 –platelet gate-). C) Annexin V (AV) staining of total events (P1 and P2). D) CD61 staining of AV negative events (platelets). Fig C. Circulating microparticles identification and characterization with the AccuriC6 flow cytometer. Representative plots for MP identification and characterization. A) P1 was set according to cMPs size and granularity (defined as <1μm, and Figs A and B in S1 Appendix). B) Annexin V-APC+ cMPs (M1) were selected from P1. C) AV+ cMPs binding PE+ (M2) or D) FITC+ (M3) labelled antibodies were selected from P1 and quantified. Double staining with FITC- and PE- labelled antibodies from M1 (Annexin V+ cMPs) was also quantified. APC denotes allophycocy [...]

Genes (5): CD14, ITGB3, PTPRC, SELE, SELL
Column: pone.0172558.s001.docx-1-PE-mAb

Paper: PMC5313202
